Source: Rummagene, which extracts columns of genes from supplementary tables. Genes are given as human symbols even where the study used another organism, and not in the table's order.

Genes (211): PERP GORASP2 CTBP2 SURF4 MAP4 SEPTIN11 UTP3 IGF2 SEC62 JMJD4 NDUFS1 UACA C5orf24 RHOBTB2 UBE2J2 SSR2 PGRMC1 NDFIP1 KANK2 SH3GLB1 KDSR NONO RARS2 KPNA6 RAB1A HLA-E PXDN UBALD2 CHMP1A TNPO2 CALM1 NPLOC4 DCTD U2SURP SLC41A3 RUNX1 OPA3 PDCD6IP SNX19 IER3IP1 HNRNPU GFER RABGEF1 RANGAP1 DCAF6 CAV1 TIMP3 ARSD CXXC5 ALDH3A2 EXT1 DAG1 NDUFC2 CRTC1 FOXK2 YKT6 DAZAP1 FSTL1 ALS2CL GCDH ENAH SOX4 COPZ1 E2F1 MGRN1 IRAK1 CEBPZOS NAV1 ANKRD54 ZRANB2 TSN PITPNA GDE1 H3-3B NF2 CDT1 CD59 EXOC7 COL4A1 SSR1 PKD2 EHD1 RNF121 ZBTB47 DEGS1 ACSL3 AGPAT3 MYO1C HNRNPH3 FBN1 SERBP1 WIPI2 GNAI2 PLIN3 MPZL1 PNN LRRC14 ANXA11 GOLGA3 POLDIP3 TTC7A TAX1BP3 ERLIN2 SLC39A1 MRPS10 SLC39A13 FOXP1 HNRNPA0 UBXN6 TOM1L2 GALNT2 TUBB ACP1 THBS1 SNRNP200 NFE2L1 RAD23B ZNF48 MGLL LANCL2 FZR1 SFRP1 EDC3 POLR1F ATG13 CYBRD1 ADAMTSL5 WWC2 LMNA POLDIP2 DRG2 TEAD1 TMEM106B GNB5 VPS4B SUMO3 SMU1 PGRMC2 TRMT2A AKT2 FGFR1 CDC42EP3 TRAM2 PDXK EIF2S1 FLNB SLC38A10 SLC35C1 MAX ZNF629 GNB1 SLC44A2 CHTOP SEPTIN9 KDELR2 ZHX3 SZRD1 PPP6R3 NFYB WDR5 ADD1 YWHAG ZNF395 POLR3H PHF23 NFIX RAB5C WDR1 SPPL2B ASB1 PLXNA1 DDA1 ADH5 GATAD2A GPR107 STC2 CUL4A C6orf89 MRPS25 MFF CDC42 TSPAN9 COL16A1 TNS3 RPL7L1 SNAPIN HCCS DDX51 ITM2B TBX2 SNU13 ANKRD52 SH3PXD2A ARL6IP5 PHLDA1 MAPKAPK2 WARS1 CTIF SUPT16H LASP1 HMGB3 EPS8L2 PPP1R11 NDST1 TIMM22 DAB2IP TIMP2 MTSS2 CAVIN1 SHFL FGF2
Column: gb-2012-13-7-r59-S3.XLSX-BJ_MCF10A_Overlap-geneid
Caption: allowed us to identify a core set of transcripts that showed consistent change in **3**  Additional file 3Excel file containing information on the core set of 216 transcripts that were subjected to APA modulation in the transition from proliferation to the arrested state in both BJ and MCF10A cells  Click here for file

Genes (202): SLC38A10 HNRNPA0 PDXK FOXP1 AGPAT3 ACP1 ADH5 EDC3 SH3PXD2A CRTC1 SOX4 PITPNA MRPS25 ANKRD54 RABGEF1 GNAI2 ADD1 SMU1 ZNF629 RHOBTB2 WARS1 SHFL CHMP1A DEGS1 TTC7A UACA YWHAG PERP PHLDA1 DAG1 SNX19 SEC62 TIMP3 CDC42EP3 CD59 ZRANB2 UTP3 C6orf89 LRRC14 DAZAP1 SLC39A13 PNN RARS2 FLNB GATAD2A CDT1 ZBTB47 SERBP1 DCAF6 HNRNPH3 KDELR2 THBS1 FGFR1 MPZL1 UBALD2 ZNF395 RAB5C TRAM2 NFYB DDA1 WDR1 IRAK1 DDX51 KDSR SLC35C1 PDCD6IP EHD1 EPS8L2 RNF121 CXXC5 SSR1 DRG2 GOLGA3 WIPI2 ITM2B GORASP2 IER3IP1 MAX GDE1 DCTD POLR1F NONO PLXNA1 JMJD4 DAB2IP TSPAN9 EXOC7 ANKRD52 TEAD1 SZRD1 FZR1 RUNX1 SLC39A1 NDFIP1 SLC44A2 UBE2J2 RAB1A CALM1 HMGB3 GPR107 RAD23B PGRMC1 ARSD WDR5 HNRNPU SH3GLB1 NAV1 ATG13 COL16A1 MGLL TSN RANGAP1 SNAPIN MYO1C HCCS FSTL1 GNB5 MFF CAV1 TIMM22 PKD2 PLIN3 NPLOC4 WWC2 KPNA6 SNRNP200 ENAH ACSL3 H3-3B TNPO2 POLDIP3 TBX2 ALDH3A2 COL4A1 MAP4 FBN1 TRMT2A SSR2 GCDH FGF2 KANK2 AKT2 NDUFC2 CTIF ADAMTSL5 COPZ1 GNB1 ANXA11 FOXK2 MTSS2 SLC41A3 POLR3H MRPS10 MGRN1 STC2 LANCL2 ALS2CL VPS4B E2F1 EXT1 GFER NFIX TIMP2 SNU13 SEPTIN11 TNS3 IGF2 MAPKAPK2 OPA3 CYBRD1 ARL6IP5 CHMP4A C5orf24 NF2 ASB1 NDST1 UBXN6 PHF23 ERLIN2 PPP6R3 CAVIN1 SUMO3 CUL4A SURF4 SEPTIN9 LMNA TOM1L2 NDUFS1 NFE2L1 PGRMC2 EIF2S1 PXDN CHTOP CTBP2 GALNT2 TAX1BP3 ZNF48 TMEM106B ZHX3 YKT6 SFRP1 LASP1
Column: gb-2012-13-7-r59-S3.XLSX-BJ_MCF10A_Overlap-sym

Paper: PMC3491381
